Paper: PMC3600901
Source: Rummagene, which extracts columns of genes from supplementary tables. Genes are given as human symbols even where the study used another organism, and not in the table's order.

Column: supp_jem.20111229_JEM_20111229_TableS2.xls-Table_S2-Table_S2
Caption: Supplemental Material
Genes (18): IL2 IL12B IL17A IL10 IL23A IL22 IL6 IL17D IL5 IFNL2 IL17F CSF2 IL21 IL4 IL13 IL17C IL17B IL12A
